Paper: PMC9380903
Source: Rummagene, which extracts columns of genes from supplementary tables. Genes are given as human symbols even where the study used another organism, and not in the table's order.

Column: DataSheet_1.docx-0-Node
Caption: sustain such interactions. Finally, we graphically summarized our findings in the network shown in **Supplementary File 1**  Click here for additional data file
Genes (12): SLC2A1, IL10, FOXO1, BCL2, GATA3, AKT1, FOXP3, IL4, ROS1, SOD1, EOMES, CASP3
